Paper: PMC3852195
Source: Rummagene, which extracts columns of genes from supplementary tables. Genes are given as human symbols even where the study used another organism, and not in the table's order.

Column: v1.xml-Table_2-Affy_ID
Genes (37): AHSP APOBEC3A BCL2L1 BPGM CAMK4 CD300E CXCL2 DCAF12 DUSP6 EPB42 ERAP2 EREG FECH GIMAP7 GMPR GZMK HBB HBD IFI27 IFI44L IFIT1 IFIT3 IL1B IL7R ITGA6 ITK JCHAIN LEF1 MX1 OSBP2 SATB1 SELENBP1 SLC25A37 SLC4A1 SNCA TENT5C YBX3

Column: v1.xml-Table_3-Gene_Symbol
Genes (49): ADIPOR1 AHSP ANK1 BCL2L1 BNIP3L BPGM CA1 CISD2 DCAF12 DMTN EPB42 FBXO7 FECH FKBP8 GLRX5 GMPR GYPA HAGH HBB HBD HBM HBQ1 HDGF HEMGN MARCHF8 MESP1 MKRN1 MXI1 NCOA4 NPRL3 OR5M1 PITHD1 RANBP10 RBM38 RIOK3 RNF10 SELENBP1 SIAH2 SLC25A37 SLC25A39 SLC4A1 SNCA SPTB TENT5C TMOD1 TSPAN5 UBXN6 YBX3 ZER1

Column: v1.xml-Table_4-Gene_Symbol
Genes (107): ABCA1 ACP2 ADA2 ADAMDEC1 AKT1 AMPD2 ARAP1 ARF3 ATP6V0D1 BCKDK C3AR1 CAMKK2 CASP5 CBX6 CD151 CD300E CD63 CLCN7 CLEC12B COLGALT1 CS CTSZ CXCL16 CYBA CYBC1 DOK2 EIF6 ELL ELP5 FGD2 FLVCR2 FOSL2 GRAMD4 GRN HM13 HNRNPL HSH2D IFI30 IFI35 INPPL1 IRF5 IRF9 ITGB2 KLF11 LILRB1 LPAR2 LRRC25 MAPRE1 MEFV MPDU1 MRPL10 MTHFD2 MX2 MYO1F NOD2 OAS1 OGFR OR1N2 P2RX1 PDE1B PIK3AP1 PISD PLAAT3 PLAGL2 PLD3 PLEKHM1 PLEKHO2 PML POR PPP4C PSAP PYGB RABGGTA RARA RCC2 RELT RHBDF2 RHOG RNF31 RRBP1 SECTM1 SERPINA1 SERTAD3 SHKBP1 SIDT2 SLC16A3 SLC37A2 SLC43A2 SMCO4 STAT2 STRN4 TAGLN TCF7L2 TCIRG1 TMEM88 TMTC1 TNFAIP2 TPCN2 TRIM25 TTYH2 TYMP VDR WARS1 WSB2 ZBTB21 ZBTB43 ZNF516
